Paper: PMC5667988 (part 3 of 4)
Source: Rummagene, which extracts columns of genes from supplementary tables. Genes are given as human symbols even where the study used another organism, and not in the table's order.

Column: oncotarget-08-78642-s009.xlsx-Sheet1-Unnamed_18
Caption: enrichment analysis for each of the 6 genes.The gene-set of each gene (Pearson CorrelationCoefficient≥0.2, **Supplementary Table 8**)
Genes (2459): MSL2, RNF114, WDR59, CYP2S1, SLC6A6, SEC63, ZNF431, CABLES2, RTEL1, BRI3, FAAP24, NCOA3, PIWIL2, VASH2, ATP10B, NKAIN3, HIF3A, ITGA8, METAP1D, HM13, NABP1, CACNA1D, CIC, HILPDA, PBLD, AKAP1, ILDR1, KCNS1, ZNF154, PISD, YPEL3, ANKRD10, IPO9, ZMYND8, PPP1R15A, FAH, CTNNA2, KIAA1549, UBTF, KANSL1, OCA2, SMG7, EXOC3L2, STK24, FERMT1, HSPB3, CTSV, MTURN, USP2, GGCT, TUG1, PPRC1, ZNF91, GABRR1, BTN2A1, SCAMP5, FBXL3, ZNF500, LCE2C, SLC4A2, MST1, IGSF9, ZNF253, CCDC14, CTSF, FMNL2, RPRD1B, ZNF251, MAFG, ASIC1, WSB1, STAU1, ZFP69B, TSPEAR, SNTB2, TNPO3, SLC6A4, SLC38A3, GRM8, CEBPZ, SF3B3, DIP2C, UNK, UBOX5, CAMSAP3, POP1, EXOC4, MSS51, SIRAL2, FARP1, STK4, MXI1, MAPKAP1, MON1A, AURKA, ZXDC, NRG2, ABCC2, GTPBP4, RNF40, ZNF44, SGK2, SOS1, SRPRA, ZNF707, DDX21, ARFGAP2, SV2C, VIL1, ZNF117, TMEM94, PHACTR2, YAE1, ATP6V1C2, STAT5B, ZNF48, PARP4, KCNK17, SYT1, PACSIN3, ZNFX1, ZNF43, PGBD4, DUS1L, FKBP10, HS6ST1, PDCD5, SLC39A13, TEX261, AARS2, ZSWIM3, CUL1, ZC3H13, POLR1G, NUBPL, CEP131, DMTN, ZNF444, KLHL29, DNTTIP1, DPEP1, KLRG2, MRE11, GZF1, STK36, PSMA7, PRKCD, COL4A2, ZNF490, ABCF3, GPAM, DXO, PLA2G12B, ZNF398, CHD4, ZNF324, STXBP4, EEA1, NUMA1, ATOH7, MICAL3, LTBP3, ETNK2, ZNF782, SSBP4, RAB11FIP4, KBTBD6, ZNF148, CEP350, POR, DSN1, TM4SF5, MME, LZTS2, ZNF417, KANSL3, LZTS3, ITFG2, CEP250, TAF1L, ZDHHC6, TUFT1, PDPR, OAT, ARHGEF5, RNASEH2B, METTL13, AP5Z1, SETD2, NHLRC3, SLC24A5, GTF2IRD1, ACKR3, POLQ, LRRC36, ITPR3, WDR46, IGF1R, TRMT61A, ZNF595, PANK1, MBNL2, IFT52, ZNF174, CEBPG, QPRT, SYN3, GET4, UPF3A, ADGRL1, ZNF649, TNFSF11, PHF11, USP4, CFDP1, FJX1, ZNF134, CDC16, PHIP, MLLT6, ARHGAP44, ZNF112, CNOT4, ZNF317, SEMA3C, KCNMB4, NXF1, ZFYVE27, AS3MT, SUSD3, ATXN7, SLC7A1, SLC2A11, TATDN2, PRKD2, TMEM216, RPL30, ZNF572, SRRM2, VPS35, CYP2D6, BTBD8, CERK, PRDM4, TTC27, BOP1, NRIP2, SLC4A1AP, ACTR5, TRRAP, XPO5, PDP1, RBP1, ZKSCAN1, UNC5CL, NEURL2, TPD52L2, PCK1, PLAG1, NCOA6, BMF, ZNF439, ZNF573, NAT10, VPS11, F11R, DENND1C, PKD1, STX3, RBM39, HAUS5, MLXIP, PPP1R16A, FTO, KNG1, ZNF99, SLX4IP, ACAN, ROMO1, UBR5, BCL2L1, MYBPHL, SCMH1, RBMS3, SHANK2, NOP58, JAG2, TBC1D24, TMEM81, SAE1, KMT5C, NUP214, VIPR2, UNKL, PTDSS2, RGL2, COBLL1, ATP6V0A1, IRS2, PRICKLE1, LRP1B, KIAA1217, CEBPE, DNMT3A, MBTD1, ASGR1, SPATA13, ZNF687, ABAT, ZNF224, MSH5, HIP1, PTPN3, GPALPP1, DBF4B, MTTP, TTC3, GPATCH1, SLIT1, KBTBD7, PFDN4, AARS1, PGBD5, RERE, TSC1, BCS1L, MEST, ARHGAP23, EDC4, RALGDS, CES2, MLH1, BRD7, HIVEP1, STRN4, NR0B2, OXR1, C2CD2, IL12A, LDLRAD3, RAE1, ILF3, SLC12A7, INTS1, ZNF675, TPR, PCMTD2, CDC25B, GATAD2A, TJAP1, RELL2, GCLC, CCDC92, MGRN1, COL4A3, ISM2, CFAP44, LAMP1, PKLR, ACR, ITPKB, EZH1, MAPRE3, TSEN2, RTF2, SACK1H, ZNF606, SLC22A13, ETV4, BIN1, SYT7, ZC3H4, PHC3, UGGT2, MEGF11, ZSCAN18, UCHL3, SLC25A28, HS3ST4, MYRIP, SF3B2, STMN3, ACTN4, DNAJC15, TMC7, TRIM2, ANO9, MAP3K3, RIPPLY2, MORC2, SLC37A4, KDM5A, CTU1, HNRNPH3, SRSF1, TGIF2, CDH9, HCAR1, CLDN4, ARHGAP45, HGS, ZNF394, POGZ, PRR15, INPP5E, PTPRG, TBCB, ZNF3, THRB, MTIF3, ZNF263, ZBTB20, UBXN7, CHFR, PCID2, FBXL12, MAP1LC3A, FBXW11, STK40, ADGRG1, POFUT1, PUM1, YTHDC1, CTDSP1, KCNK5, SEPHS2, KHK, TCF7L1, CCDC97, ZNF547, WRNIP1, ANKRD23, ARHGEF18, CASKIN2, RALY, RNF157, PVR, PGPEP1, RECQL5, PAXIP1, RNF220, MAPKBP1, MISP, ZSWIM5, UQCC1, FBXO17, USP47, SFXN5, CDK8, SOWAHA, HNF1A, RGPD1, ZNF492, ANKIB1, PURA, MAPKAPK3, ART4, DHX37, KAZN, WDR74, PID1, ZNF217, DCUN1D4, INPP5J, FBXO41, ZNF518A, ZNF875, TAL2, B4GALNT4, TMEM169, SORT1, RPUSD1, DAB2, GALNT11, EXOC3, UBN1, ACSL5, INTS4, CDHR3, ADRM1, PIGT, MDC1, SLC39A14, TBC1D14, MRPL9, KHDRBS3, PRRC2A, GNL3, IKBKE, DNAJC2, ZNF250, RAG1, CYP4A11, HKDC1, CDHR1, ZNF274, GRAMD2A, LRRC56, NRXN3, CMTR1, WASHC5, ZNF233, DUSP8, PPL, BEST3, ZNF133, ZPR1, TRAF2, SAMD4B, TLE2, GTF3C3, KLC3, SLC52A2, F2RL2, NBPF3, WBP4, TUBGCP3, DYNLRB2, GAPVD1, MAGI1, TCF20, SAYSD1, ESPNL, GNAS, EHMT2, FASTKD4, C2, PLEKHB1, ZNF219, COASY, MKS1, KRT15, CRIPTO, KLHL42, ERICH5, BMPR2, ATG9A, GSK3A, AGK, MARK2, GLS, NLE1, ATP5F1E, ERBB2, STX16, SH2B1, PLA2R1, COL9A3, CDIPT, NDE1, GRAMD1A, VPS13B, DNAJC7, SMTNL2, UTP25, CEBPA, CREB3L3, FGGY, PPP1R35, KLHL41, MLXIPL, ADNP, STOX1, PIP4P2, CHCHD7, ZC3H11A, TGFBRAP1, GGA2, DRC1, PRDM2, MAST3, ZNF540, ANXA6, XPOT, ACSS2, MOSPD3, TEX2, COLQ, UTP23, BIVM, JUP, MYO15B, IZUMO2, CYP2D7, EXOC7, ZNF415, HSF1, USP21, DTX4, L3MBTL1, TCAP, ZNF347, UCKL1, FHOD3, GOLGA8A, UNC93A, SCAND1, AGT, SZT2, ZNF610, SLC30A2, AHCY, SCT, TNPO2, LAMA5, ICE1, CDKN1B, IYD, DYNC1LI2, ARHGAP17, TFDP1, ZNF526, PLTP, CDK19, AGAP3, NUP205, ZNF248, PDZK1, SUGT1, TEPSIN, KIF21B, PHF13, WDR77, ERP27, AMPD2, ZNF419, TBC1D22B, GRINA, TRIM52, SNX27, EIF2B4, LRRC75A, SCAND3, TRIP6, ORAI2, GALNS, GRWD1, MTRF1, ZMYND11, EARS2, DHX16, CXXC5, VAPB, CERS2, NCBP2, GIGYF1, SLC13A3, TESMIN, CLSTN2, KDM4C, VPS41, CRCP, SLC38A10, CHP2, TRMT13, DENND11, U2SURP, NIFK, SHROOM1, HSF2BP, CHRM3, PROCR, GARRE1, MEPCE, LLGL2, ZFHX3, GATD1, ZSCAN12, ZFP64, CRTC3, ERCC3, KLHL23, USP7, CAPN13, DNAJA3, AMY2B, RBP2, BCL9, RUBCNL, GTF3A, PSKH1, DAGLB, DDX23, CLCN7, MIMS2, TENT4B, ZNF337, UBE4A, SCN5A, CRAMP1, MCM9, TMEM41A, EPDR1, POLRMT, RNF32, PROSER1, PHRF1, BCAS4, PCGF3, AKNA, SERINC3, PKD1L1, TMEM184A, LUC7L2, NF1, ZNF473, BRD1, ZNF780A, TAS2R19, TSEN34, CPNE1, SMG1, ZNF7, LMTK2, AKAP8, FLRT1, POLR1B, OGFR, RPUSD3, DGAT2, WDR27, LARP1, PURG, NBPF15, SF1, SERINC5, DDX56, FOXK1, DHX35, BRPF1, RNF212, R3HDML, NR1D2, SART1, TEKT5, CEP162, AJUBA, TTC14, ASAP1, NOTCH1, STK25, NSG1, CHD6, ZNF546, STOX2, HSP90AB1, ZNF676, ANKZF1, NEK3, LATS1, ZMIZ2, CERS5, RAX2, TAS2R4, SIK3, ESPN, SLCO4A1, RIDA, EPS8L2, PATZ1, FGD5, HIBADH, BECN1, CD81, RBM26, DOC2A, GTF2H1, ST14, BCL11A, NRXN2, TRIM44, DDX27, MICAL2, TENT4A, LAMC1, NDUFC2, HDAC10, ADGRA2, SLC41A3, SH3TC1, HMBOX1, WWP1, PALM2AKAP2, ZBTB37, ATAT1, KLF7, ERF, GNA11, SLC23A1, AXIN1, ZNF462, SPDYE3, CAPN10, NUFIP1, OTUD6B, ESYT3, CHDH, PRSS50, LRRC37A3, ZNF479, DPP10, MACROD2, THNSL2, SLC26A2, HDGF, CDK20, OGDHL, SUPT7L, LBR, EFTUD2, MYLIP, TMEM209, IWS1, SMC3, PRP4K, EPHB2, PCBP4, MMP24, ZFC3H1, HNF4A, ENGASE, MYO10, GTF3C1, CDK13, ABTB3, NFRKB, AXIN2, VIRMA, CNKSR3, AATF, ZNF738, ZNF681, SFI1, PDE7A, PTCD2, UTP4, ANKS3, FAM76B, MKLN1, CES4A, PRKCSH, RASGRF1, PIEZO2, BRD10, ARAP3, ADAT2, PKP3, ZNF764, SAFB, DHCR7, CCT6A, NSUN5, SPSB3, INHBB, IDI2, AGAP1, H2AJ, DDC, CRMP1, NGEF, STK32C, NCOA5, NR2C2, GP5, E2F5, AKAP9, CCDC170, ISX, CAMKK2, CAMTA1, MYSM1, TNFAIP3, LCOR, PLEKHG5, CC2D2A, FUS, ANKRD26, PITX2, KIF3B, YAP1, TNRC6A, RAB22A, ZNF660, RXRB, ZNF345, PCIF1, ERMARD, EPB41L4B, PIGM, AP2A2, ACSF2, KDM2A, PUF60, ZNF629, WDSUB1, GINS1, TP53RK, EFNA1, VAV3, PLOD3, VEGFA, ZBTB18, CAMKV, TBC1D13, TRAPPC9, CBLL1, SCAF1, GPLD1, LRRC20, KRT23, HERC1, MAP3K7, TULP4, ASIC2, DLGAP4, POLR3A, PABPC3, BPTF, SMOX, SMARCC1, SETD5, DYNC2H1, POLDIP3, ZNG1E, NYNRIN, LRRN1, ALS2CL, ANKDD1A, COLGALT1, ITCH, HIRA, ARAP1, CTDSP2, BEND7, ATG2A, BAG6, PHKG2, ZNF430, RBM38, NID1, VPS4A, JUN, ARFGAP1, SLC25A32, APCDD1, NELFCD, KCNA5, SLC12A9, ARHGAP42, ITPKC, SYS1, XPNPEP3, SNTA1, SAP130, NUP153, SEMA4C, ZNF485, HNRNPUL1, CTSH, VEZF1, RAB17, RPS20, AQP1, ERBB3, PDAP1, DGCR8, CPSF4, BMP5, MPHOSPH8, MICAL1, PPP1R10, GSS, ZNF746, DGKD, ESF1, SRC, NUP98, PAN3, SLC26A11, ZNF493, IFT88, XPO4, PLEKHA4, DDAH2, TP53AIP1, URI1, CUL7, MOCS3, KLHL3, FUT6, PFKM, LEMD3, TMEM8B, TARDBP, ARFGEF1, DNAJC30, IQCB1, KCNH2, DDX42, IMMP2L, ARL11, PRAC1, MTHFSD, CORO2A, RBL1, CYB5B, KAT6A, ELF3, NAV2, EPB41L5, TIGD5, CLN8, PAN2, INTS6, AQP7, ZNF75A, LAPTM4B, CYP27A1, TRIM33, SALL4, PRPF6, RBM33, CKAP5, ARFGEF2, SEMA5B, LTO1, MAP3K20, YEATS2, OSER1, CPSF1, SMAD7, PHF14, TSPAN18, DUSP16, USP35, CXCL14, PTF1A, EDEM2, FOXQ1, CASP2, MAN2C1, ZBTB38, ZNF19, KHDC4, ACSL6, BTBD9, CHD2, FBH1, CEP68, OR8B8, TMEM192, ABCF2, MYCBP2, PRSS8, MED13L, XRCC1, TMEM74B, F11, NUAK2, PPFIBP2, ZNF558, GORASP1, RAD54L2, ABCC6, GNL1, CAMKK1, DOCK6, KCNJ12, QTRT2, FOXD2, RAB29, FBXO31, CDON, VAV2, IRF3, ZNF704, AREG, SND1, LTV1, ARFRP1, RBM12B, DTNBP1, RAB11FIP2, ZNF678, SETD1A, PLAGL1, MYO1C, CDIP1, FAM43A, FAM171A1, PAXBP1, ASXL1, ZNF565, WNT5B, PRKCA, N4BP2L2, NAXD, SLC22A3, TPP2, CLDN15, RALGAPA2, ZFP30, SESN1, ANKRD17, PTDSS1, TMEM170B, YWHAB, TRPM6, IL22RA1, CSPP1, UBE2I, ZNF335, IL34, KHSRP, CPN1, UBAP2, GGT7, EI24, LSM8, HOGA1, ZNF92, HP, PIWIL4, ATXN2, SIAH1, NPHP3, MIEF1, ANKH, SUZ12, ARHGEF17, PPM1E, NAALADL1, PEA15, EEF1G, AGAP4, ZDHHC7, VCPIP1, THADA, TMEM98, MKRN1, TAF1D, FAM53B, EEF1AKMT1, SDC4, ACOT8, SMURF1, FAM184B, TG, ZNF528, ZNF830, SLC25A27, CYP2B6, KCNH6, ADAM20, SIPA1, SCAPER, KCTD16, FTL, RTP3, CHERP, KDM7A, FAAP100, TRMT1, CDHR2, OBI1, SNX4, MED4, USP6NL, TAF8, TEAD3, CNNM3, WDR17, CHST10, TET3, GBGT1, ECHDC2, ZNF292, LRRC4, PLEKHG2, ZNF107, VPS51, HERC2, FAM217B, GPR160, TRPC4AP, SPPL3, TUBB1, ADCK5, ZFP36L2, CGN, LSG1, AKAP11, DNAJC6, TSPAN33, CIZ1, TMEM259, PNLIPRP2, RHBDF1, MIOS, MOCS1, CTSA, LRRC75B, COL27A1, KLC4, MYC, GBX2, SLC2A4RG, CPN2, RRP15, NOS1AP, YTHDF1, DCUN1D2, FOXO3, FOXN3, ZNF142, ANKRD11, RPN2, LHX6, VSTM2L, RNF43, SLC3A2, IPO5, NFAT5, DGAT1, KRIT1, LRFN4, KBTBD2, CUEDC1, AGBL2, ELN, SLC6A2, TBX19, TDRKH, KMT2E, MPV17L, RNF6, ZNF322, NOP53, LARP4B, CEBPB, NKD2, TAB1, ANKRD16, STAU2, FAM153A, ARHGAP35, ABCC10, PHF20, CLEC16A, PPP1R12C, MATN4, FOXRED2, BUD23, ZNF525, PRDM13, EEPD1, SIRT2, CLDN3, LRRC43, YY1AP1, ATXN2L, STK35, DDX50, AMBRA1, DET1, OGA, SENP6, GPSM2, UTP14C, CLPTM1L, BIRC7, POU2F1, CYP1A2, TBC1D5, PCLO, TTI1, GSE1, LIG4, SULF2, DAPK2, KIF12, UGT2A3, SUPT5H, CGNL1, TACC2, SSUH2, SBF2, SNTB1, MAP3K11, URGCP, AGO2, CLASP1, MCUR1, ELF1, PLEKHA1, PDPK1, HSPBAP1, CHMP4C, ZNF566, GIGYF2, PTPRK, GLYCTK, TRIP10, MYOM3, GATAD1, E2F1, SLC5A6, RAD52, PMS2, ZFP1, ABHD12, SEC14L4, CHD7, FBXO34, CREBBP, PEPD, PLCG1, CLASP2, HSPA12A, GDF10, SCRIB, DLX4, SFSWAP, ZNF502, GLDC, ZNF514, PELI2, WIPI2, KCTD20, ASB1, LIMS2, PDK2, PTK2, UMODL1, CHRNA10, MACF1, KCNQ1, FGB, ARRB2, MACC1, F10, SUN1, BBS5, PRAP1, ARHGEF10, SEMA6A, CPNE2, NECAB3, APPL2, UBE2Q1, DHX38, TRIO, CCT3, IQCE, ZNF692, ATP13A3, ARMC2, SLC29A1, SLC25A42, NSRP1, ATRN, CHKA, EIF4EBP2, PTPN1, FGF18, ZNF530, MINDY4, WASF3, ACVR2B, NAT9, PRELID3B, ZNF577, HMCN1, CAB39L, SLC35G5, CEP295, ACAD11, SLC39A5, IGF2BP1, ZFP14, TSC22D2, COMT, SLC16A5, TYW1B, NDRG3, ZNRF3, ANKRD13B, FGFR3, WNK1, H1-0, SPG7, ID1, DROSHA, VOPP1, SETDB2, TGFBR2, KMT5B, RRS1, ACSS1, PRKCQ, ZDHHC5, CAPN7, EREG, ZBTB2, CYP4F2, NEDD4, P2RX5, ANKRD27, NOL10, TOGARAM1, GTF3C5, SLC19A2, POLR3E, WDR35, ABL2, MED1, NKIRAS2, EEF1D, TMEM260, ENTPD6, SLC26A3, SLC38A11, RAPGEF1, BSN, ATR, TRAPPC10, TBX2, KALRN, CCP110, TBC1D31, RFXAP, MTPN, ANKS1A, CUL4A, ZNF790, CES1, UBE2C, SNX33, ZCCHC14, DIS3, KCNJ14, CDCA7, CHST13, TARBP1, USP12, DMTF1, HCN3, DCAF16, NPFF, CWF19L2, GNG4, MEN1, FAM24A, PRR12, TTLL4, COPS6, ZSWIM1, ZNF212, RBM14, NRN1L, NPLOC4, EIF2AK1, TTC28, SNRPN, CCDC102A, ZNF570, LGI4, SCARA3, PACRG, ZNF85, PAAF1, MED26, KCNAB2, UPF1, SERPINA10, ESD, WDR83, MED30, ZNF318, ZNF773, PPARGC1B, PDZD7, HTT, AK9, SETDB1, ARHGEF10L, HMGCLL1, TGOLN2, LPIN3, TAF2, ZNF708, OVOL1, USP40, ZYG11B, XKR6, ZNF696, RPS25, ARHGEF11, CEP152, PRKRIP1, LMO7, ING5, POU4F1, MNX1, TMEM117, RGS5, FNBP4, TSC2, SEMA3G, ANKRD28, ZC3H18, ALKAL1, IGSF3, MVB12B, FAT2, R3HCC1L, TERF2IP, MARK4, REEP1, NCOR2, ZNF285, DNHD1, TUB, EIF4G3, CRTC2, OXTR, ARHGEF7, FRS3, PEX5, GARNL3, DTNB, LRP11, DCLRE1C, AZGP1, TM9SF4, FAM117A, GMEB2, GRTP1, MTG2, MAVS, PRRT2, KIF3C, EFHC1, ADARB2, PIGU, DOCK9, ACTR3B, ZDHHC17, ZNF175, LARP6, PPP6R3, STARD13, SULT2A1, CCDC9, SALL1, LSM14B, KMT2B, MCMDC2, TARS2, BFAR, RCBTB1, DYNLRB1, SS18L1, ZNF234, AP4M1, FOXF2, ZNF426, HIVEP2, MYBL2, PPP2R5D, CERS4, NIPBL, DENND4B, CFTR, CAPS2, CDADC1, CTNNBL1, RPL7L1, CACNB2, IRF2BP2, INO80D, SLC25A39, ZNF507, ZNF789, DHTKD1, IGHMBP2, PRKDC, RAB3GAP2, NEBL, SLC2A9, SSH2, CPNE7, SETD1B, COCH, EPB41L1, SRGAP1, ZNF550, GRIK4, DBNDD2, CASC3, ATP11A, TBC1D2B, GTF2F2, SMAD6, ZNF37A, USP42, ZBTB35, RSAD1, ANKRD46, ZNF709, MBD5, USP20, SEMA6C, MADD, ZNF350, VPS52, UBP1, AMMECR1L, AKAP8L, FBL, CBLN1, IL17RA, DCHS1, PPP1R14C, ATG9B, PPP1R9B, ZNF768, CUX1, CSTF1, PROC, PHACTR3, CAMK2G, SGSH, TPPP3, ZFP28, MTF2, ZDHHC4, UBAC2, SNRNP200, TSC22D4, SPHK2, SHISA4, KPNA3, SPIRE2, NES, TGM2, MCF2L, CUZD1, HPS4, HGH1, BLTP1, BRAT1, ERGIC3, AMY2A, ARHGAP39, CBL, POLG2, ELF5, PRDM11, HABP4, PHYHIPL, RBM28, PUS7, KMT2A, SSB, VPS8, TBC1D4, SLC2A12, ZNF141, ZNF343, PPFIA1, PRR14, NEU1, CLCN2, PATJ, MCM8, SUPT6H, SYBU, RGS7, SLC35F1, ZNF429, NPEPL1, CLNS1A, BAP1, TPTE, UBAP2L, DNAH1, FCSK, ST6GAL2, ZKSCAN7, TAF4, TAS2R10, PLPBP, FNBP1, SLC38A7, IFRD1, SORL1, PBX2, DCAF13, ZBED3, KAT2A, DARS2, ATP7B, PGAP3, ZNF471, CPAP, LRP1, MTERF1, ESRP2, BAZ1B, SLC45A4, CHPT1, ZNF160, SMYD5, USP24, BTRC, ADARB1, PXMP4, PAPLN, STARD7, MANBAL, ZNF623, SPDYE1, TRIM56, AGMAT, FBXO2, CEMP1, RAB11FIP3, PDZD2, CCDC172, ARID3A, N4BP2L1, MBTPS1, DNM3, ITGA9, ZNF423, ICA1L, MAPK13, DNAAF5, PPM1H, TULP3, SYNE4, GNB1L, FZD7, PLCB4, CTTNBP2, PRRC2C, ATAD2B, OSBP2, RPTOR, PPDPF, CRY2, CENATAC, EIF2B5, PLEKHG4, ZNF384, CBX4, CHD9, PARD3, TNS3, ZBTB49, PEX1, SCFD2, NOL8, TRPV1, TSHZ1, PALM, POM121, TEX30, DCAF1, CBFA2T2, PLXNA1, PTPRO, PTCH1, CARD14, ROCK2, YPEL2, TCF3, ATP9A, STK38, NOL4L, ACAD9, SYDE2, SECISBP2, ABCC5, ANO10, ZNF680, GGA1, NOD1, SEMA6D, TOP2B, PRKAR2A, KLHDC3, SLC39A4, DENND5B, ZNF513, ZNF287, PM20D2, IFNLR1, KIF16B, WIZ, BYSL, RICTOR, LIPE, SATB1, PSPH, PATL1, CDKAL1, MANSC1, ZBED5, PABPC1, TSEN54, ZNF404, RGS9BP, TNFRSF25, USP36, ANAPC1, PLXNB1, TMEM243, BICRAL, RB1CC1, BRD3, CAD, GON4L, FNDC3A, COPRS, UBL3, MUC20, GRK3, URB1, MED22, DHX8, THSD1, GSK3B, JARID2, KRI1, CAMK1D, TMEM198, SLC17A9, GRM3, BCL7A, SLC20A2, F7, RBM12, DPY19L4, RBM17, DACH1, ZNF621, VEGFB, TUBGCP6, CLASRP, KLF10, BRD9, HELZ, TMEM150C, HIC2, GLYATL1, CEP95, RRBP1, PRKAB1, PRSS23, CROT, USP54, PEDS1, ZNF71, APMAP, PBX1, ZNF786, IQSEC1, AP1M1, CEP72, ZNF646, TOX3, NHERF4, CCNL1, PI4KB, PAFAH1B3, LUC7L, ASXL2, SOWAHC, WDR82, MEX3A, NMNAT2, ACOT11, ABCC1, SLC22A4, NFIX, MGA, IGDCC4, LRRC10, ZNF254, ASCL2, ABCB1, DSTYK, KCTD17, LRRC58, DNAJB12, PRDM15, BRSK2, KANK1, HERPUD2, LRRC37A2, DZANK1, AFTPH, CHST12, SRRT, CATSPER2, NBR1, GHDC, DDX51, PDE6A, ZNF282, STRBP, SOX12, ZBTB40, PMEPA1, RTKN, BRCA2, USP34, TRIM39, SOX4, EPM2AIP1, DCAF8, FAM91A1, RABL6, AMOTL2, MYH7B, RNF182, DDX55, PUS10, GPHRA, PLIN2, SLC25A15, RBM6, RNF216, RIPPLY3, SPEN, WDR3, ARIH2, WIF1, CSNK2B, DOK4, MAU2, ITSN2, CPSF7, SLC7A5, CLCN6, APOC2, PCNX2, SRF, CLPB, BLCAP, LRATD2, MROH1, CHN2, PARN, ASTE1, CSNK2A2, CARS2, MAP4K2, SLC19A3, ZNF791, MERTK, RAPGEF4, NEIL1, CDH22, DNMBP, ATP6V1H, MAPK8IP1, GAS2, AOAH, GATAD2B, MBD6, AFDN, R3HDM2, ZNF611, TMEM44, ARGLU1, PTP4A3, ZFP90, AAR2, EGLN2, CLSTN3, SLC25A36, ARMC5, PLPP3, ABCF1, POGK, PCP4, NRBP2, RLN2, DNAJC27, STARD3, COMMD7, NKTR, GGH, GTF2I, TEAD4, SETD6, SYCP2, HDAC5, NUDT4, CSNK1E, TOPBP1, PARD6B, SSRP1, MAPRE1, RECQL4, RABEP2, PHF20L1, FBXL18, GGNBP2, PNISR, FOXP4, ZHX3, GPATCH4, VPS54, ZNF682, CA10, EVPL, USE1, GLCCI1, TOM1, SEMA5A, NINL, LUC7L3, RASL10B, FANCF, SUCLA2, JMJD1C, SPACA3, PARD3B, CELSR1, SLC22A5, ATG4B, ERAL1, GPCPD1, NANOG, SLC7A6, REPIN1, ELAVL2, COL9A1, BORA, ZNF652, CDK5RAP1, RCN1, CAPS, PTCD1, LRP5, POGLUT2, ZNF208, RARA, XYLB, ZNF714, LSM14A, STRIP1, TRAK1, SHPRH, HEATR1, NLRP11, SLC1A7, NANP, GCC1, NUP85, TFEB, TRIB3, EIF6, POLH, FAM234A, PDK4, CHMP4B, ZGPAT, TM9SF2, SLC2A8, PUS1, CHRNB2, MAN2A2, CREBZF, MAP3K4, STX1A, IMPDH1, PDCD11, LRRC2, OVGP1, DOCK1, EIF3B, TIGD7, NCOA2, CDH1, PASK, PTPN4, ENAH, SPIDR, NAA16, DOP1A, KIF6, KDM2B, ZNF608, RBBP6, SCAP, ARHGAP28, ESRRG, TTPAL, RBM42, TIGD1, AMT, SLCO3A1, ADAM17, ZNF529, CDC14B, SP4, CCKBR, ERCC5, CALCOCO1, DNASE1, TPX2, TRIM28, PGS1, GID8, PROX1, ULK1, NFATC3, PC, POLR2C, TMEM150A, RPIA, MICU2, CYP20A1, RPS21, H6PD, PDS5B, SPAG9, SUPT20H, TOMM34, VARS2, TAS2R50, ZSCAN9, REXO4, PSMD4, STRA6, DYNC2I1, NKD1, ANXA9, NFS1, INPPL1, ANGEL1, MED29, SLC35E4, APLF, DENND1A, CHAMP1, MAP3K2, GREM2, SPRYD7, BCL11B, PLEKHH2, MPHOSPH10, LTBR, PTK7, TMUB2, EPHB1, DVL3, CAMK2N1, SMO, DHRS11, SNX21, MTR, ALKBH4, NHERF1, ZNF518B, IFITM1, LEMD2, OSBPL2, FOXJ3, RRP12, COMMD6, PLAGL2, SPATA2, CUTA, TRIM73, WWC2, DPYSL5, ZNF563, DAGLA, TERF2, HSPH1, SACK1D, ZNF689, ZNF100, SYCP2L, RBM5, COL2A1, NPAS2, RBMS1, EIF3E, EMILIN3, NCOA1, NOTUM, TOP1, ZNF34, PRMT7, SORBS1, CELF3, LIG3, CRYGS, RAPGEF2, PILRB, PPP1R3B, KCNH8, PALD1, GDPD5, RAB40B, DECR2, GAR1, B4GALT5, NSMF, CA3, ORC3, PPP1R3D, GGA3, SLC9A8, TFCP2L1, KMT2C, TMUB1, CDK5RAP3, DUSP18, ATP6V1C1, BCLAF1, CDYL, CEL, PHF3, FADS6, WNT11, LRRIQ3, PROSER2, MYO9A, CYP4F8, DENND2C, SRCAP, MRGBP, EBLN2, SATB2, CDH26, CCDC183, ZNF549, CCDC142, TTC17, SPDYE2, SLC35H1, QSOX2, LARGE2, ZNF598, ISG20L2, TMEM63A, EP300, ACTL10, EIF2S2, WDR33, TRIM13, DPM1, ABLIM2, FCGRT, GPR20, SLC7A10, SLC25A13, SPECC1L, ZSCAN25, PSME3IP1, RNF44, FBXO44, TRAF5, CEP164, SMPD4, MIPEP, SULT4A1, KIAA1958, PRDX5, ATM, PAH, BAHD1, SRPK1, SPATA25, DIDO1, RPL23, ZNF74, CLU, SRCIN1, MLLT10, DNAH17, LSMEM1, SLX4, ZMYM2, SMARCA4, ZNF582, E2F4, DCTN5, CENPT, LNX2, SDR42E1, APBB1, CSE1L, CCND1, FBXO46, ZDHHC23, CTBP2, SMG5, ZNF334, LRCH1, ZNF12, PXK, SARM1, FGFR4, NISCH, SCRN1, SYVN1, PDRG1, FHDC1, PUM2, EML3, CHD8, GPR157, TTC31, TBC1D10B, SUGP2, GOSR1, KIDINS220, FRAT2, SKIC3, NEDD4L, ARHGEF12, SLC5A11, ST6GAL1, DDX10, ZNF587, ZNF512B, UTP6, EYA1, DDB1, EDN1, MDN1, COX19, RHOBTB2, TRIM24, KLF5, LRP6, SAP18, ZNF273, ZNF486, EFNA4, TTPA, EEF2K, BZW2, USP31, SMYD4, USP49, MYT1, OXCT2, EPC2, REPS1, KIFC2, POU5F1, MSL1, CUL3, CXXC4, INPP5A, ATIC, CCDC146, BOD1L1, ARHGEF1, POLR2J2, ADCY3, GRB7, MACROH2A2, MTCL2, HFM1, ZBTB10, ZNF551, PLEKHA2, IGF2R, MRPS31, ZNF740, DNAJC5, OLFML2A, ENPP1, TMEM37, PPT2, ZBTB39, ZCCHC24, CNOT1, POLR1F, BTBD16, FKTN, TCEANC2, ZNF503, COQ8A, KLHL8, AKT2, AMACR, ZNF302, MED13, MYO7A, IKBKB, RPRD2, FLYWCH1, POU5F2, AIP, RANBP10, NUTM1, SLC7A4, NOD2, TP53INP2, PDE8A, MGAT4B, TMEM120A, VWA8, RAB40C, CKMT2, TMEM178A, GOLGA4, KLHL27, ZNF235, USP10, TMTC4, NMT2, NR1I2, HECA, KIZ, ADGRF4, KIR3DL3, CIB2, CMTM8, SMOC1, RFLNA, TOP1MT, TAX1BP1, PCDH8, ZNF256, ECPAS, ABCC4, KLHL24, ASB13, FOXO1, RABGAP1, PRPF3, ZNF585A, RAB24, RCC1L, NPHP4, PSD4, SYNJ2, KAT7, ESRRA, USPL1, FITM2, SLC1A5, TCF7, TBC1D32, DNMT3B, KCNMB3
